Paper: PMC12808985
Source: Rummagene, which extracts columns of genes from supplementary tables. Genes are given as human symbols even where the study used another organism, and not in the table's order.

Column: mmc1.pdf-9-ENSG00000118508; mmc5.pdf-14-ENSG00000118508
Genes (41): HPCAL1 KIF13B MRPS6 DOCK11 SPATA13 SHBG H1-0 C4orf36 SOCS1 COLEC12 H1-10 LIFR MAFB CNNM2 ETS2 ANKRD9 BCL2L11 FAXDC2 TWIST2 TMEM86A ARID5A RALGPS2 DENND11 DHRS13 ANGPTL2 TESK2 SYNGAP1 DOCK4 AHR RPS6KA5 RND3 MSX2 PELI2 STOM GJA1 GYPC FAM107B TGFA TNFRSF14 IL1R1 ACYP1

Column: mmc1.pdf-9-RAB32; mmc5.pdf-14-RAB32
Genes (42): TNFRSF14 BCL2L11 SPATA13 DOCK4 TESK2 LIFR TWIST2 SOCS1 NBL1 MRPS6 DENND11 STOM ANGPTL2 COLEC12 ACYP1 GYPC KIF13B AHR H1-10 CNNM2 FAM107B C4orf36 DHRS13 TMEM86A SHBG FAXDC2 MSX2 DOCK11 SYNGAP1 GJA1 TGFA RPS6KA5 IL1R1 PELI2 H1-0 HPCAL1 RALGPS2 ETS2 RND3 ANKRD9 MAFB ARID5A

Column: mmc1.pdf-10-ENSG00000164463; mmc5.pdf-15-ENSG00000164463
Genes (39): TFAP2C MRPS24 PLIN2 TRIM36 ADRB2 THBS4 COL28A1 ADORA2B THEMIS2 GAS2L3 UAP1L1 ABCA1 NEU1 TBC1D8 EVA1C IFITM1 TGFBR3 ITPKA PTGES EPOR TAS1R3 FLVCR2 SECTM1 CLEC2B PAQR5 AFAP1L1 FOXL2 CPNE8 C15orf62 ANGPTL4 PMAIP1 PIM3 MYPN TMEM38B SLC43A3 MLPH RHBDL3 TCAP CYP26B1

Column: mmc1.pdf-10-CREBRF; mmc5.pdf-15-CREBRF
Genes (41): SOD2 ITPKA MYPN TRIM36 FLVCR2 THEMIS2 MLPH ANGPTL4 TBC1D8 CPNE8 PTGES CLEC2B PAQR5 RHBDL3 PLIN2 GAS2L3 UAP1L1 PMAIP1 H2AC8 SLC43A3 COL28A1 TCAP ABCA1 TMEM38B TGFBR3 IFITM1 NEU1 TAS1R3 THBS4 AFAP1L1 MRPS24 EPOR SECTM1 TFAP2C C15orf62 EVA1C CYP26B1 FOXL2 ADORA2B PIM3 ADRB2

Column: mmc1.pdf-11-ENSG00000196932; mmc1.pdf-11-TMEM26; mmc5.pdf-16-ENSG00000196932; mmc5.pdf-16-TMEM26
Genes (38): BMP2 MAP7 FGD4 FOXQ1 OAS2 PGF RSAD2 HHEX PDK4 DLL4 TNFAIP6 IFI27 KCNJ2 CXCL8 IL24 STC1 CMPK2 SLC6A15 RAB38 ATP8B4 WNT16 SLC7A14 CD7 FYB1 NPTX1 TLR4 CXCL11 LONRF3 TFPI2 NEDD4L HERC5 SCN1A GRM1 VGF GNA14 SLCO5A1 VIT NYAP1

Column: mmc1.pdf-12-ENSG00000196616; mmc1.pdf-12-ADH1B; mmc5.pdf-17-ENSG00000196616; mmc5.pdf-17-ADH1B
Genes (7): BST2 SERPINB2 NR0B1 RGPD2 PPARGC1A LCNL1 EREG

Column: mmc3.xlsx-Autism-Gene_symbol
Genes (171): CACNA1F SEZ6L2 MKKS ATP13A4 FOXG1 TUBGCP5 PAFAH1B1 POMGNT1 CACNA1C GABRG3 GABRA4 MACROD2 ARID1B PRKCB DBH RBFOX1 MAPK3 MED12 SCN2A MET IMMP2L TTN UBE3A RIMS3 NTF4 FEZF2 NDP METTL22 FHIT FMR1 NRXN2 MID1 SEMA5A NRXN1 OTX1 ACSL4 MAOA PITX1 PRKX KRAS IL1RAPL1 NF1 RAI1 GABRB1 VPS13B ATRX FGD1 ADSL AUTS2 NSD1 NIPA1 EHMT1 AHI1 YWHAE DMD ARHGEF6 AFF2 RAB39B MARK1 C4B VIP COMT CDKL5 CASK OPHN1 GSTM1 SLC9A6 RPS6KA3 CHD7 TBR1 DCX MBD5 SATB2 TSC2 IGF2 EIF4E NTF3 MAP2K1 DISC1 PTEN BLTP2 DNAH5 GRIK2 CDH9 NIPBL PQBP1 NLGN4X SHANK3 FBXO33 CADM1 MAPK1 POGZ IQSEC2 BRAF LRFN5 KDM5C RNF135 FTSJ1 GAMT CHRNA4 SLC22A9 GABRB3 FEZF1 KCNMA1 SLC6A8 OCRL TSC1 KCND2 MEGF11 GSE1 ITGB3 CREBBP UPF3B GRIA3 GRPR DRD3 FOXP1 CEP290 CACNA1E PTPN11 KMT5B RPGRIP1L SLC25A12 MECP2 RPL10 TUBA1A TBX1 CNTNAP2 NFIX UPP2 GAD1 L1CAM HRAS ASMT SHANK2 GRIN3B DRD4 EN2 CHRNB2 PAH SCN1A ARX SLC6A4 RPE65 OXTR BCL2 GABRA5 SLCO1C1 ALDH7A1 MEF2C CDH10 HLA-DRB1 PCDH19 HOXA1 RAPGEF4 BDNF SBF1 AGTR2 NLGN3 CYFIP1 LRP1 SGSH AVPR1A RELN ST8SIA2 NHS DHCR7 DMPK FOXP2 TRIO ALDH5A1

Column: mmc3.xlsx-Heterotopia-Gene_symbol
Genes (16): MED12 ARFGEF2 KAT6B DHCR7 ASXL1 HYLS1 OFD1 GPSM2 FGFR3 WDR62 PEX1 TUBA1A FMR1 FLNA EPG5 PAFAH1B1

Column: mmc3.xlsx-ID-Gene_symbol
Genes (714): MED13L HDAC8 SLC4A4 MED23 SYP CTSD FGD1 TRAPPC11 B4GALT7 DYRK1A BTD PEX11B BDNF RAB40AL ALDH3A2 UPB1 ERCC6 KANSL1 MAPK8 HYCC1 ATP1A2 MMAA SOX11 SC5D YWHAE POMT2 RAB3GAP2 MCPH1 NDST1 DPYD RNASEH2A KMT2A NAGA GRM1 CA2 EZH2 TREX1 PGAP1 HDAC6 SRPX2 SYT14 OTC LARGE1 GLI2 HPRT1 WAC B3GLCT PTPN11 MAGT1 CLN5 AMPD2 ERCC5 MMACHC PIGV JAM3 HCN1 ARID1B JAG1 KIRREL3 GJB1 FGFR2 BCKDHA FBXO31 GRID2 LAMA2 ZNF81 NFIX BRWD3 ARSL MEF2C STRA6 MPDZ WASHC4 TUBA1A CDH15 SMPD1 SHOC2 NSUN2 CACNG2 PRODH ZDHHC15 GFAP SYNGAP1 POLR3B SMARCC2 TGFBR1 PEX19 GJC2 PQBP1 C12orf57 POLG KCNT1 ASNS DDX11 PTEN AP4E1 NDUFS7 MKKS AFF2 HLCS GLB1 BLM ANO10 KDM5C MCOLN1 AP1S2 CHKB CAPS DYNC1H1 OFD1 TRAPPC6B MCCC1 GPHN ATRX THRB CA8 SATB2 NDUFA11 FTSJ1 BBS5 ZNF592 TAT ACAD9 STXBP1 SALL1 CRBN MID1 POU1F1 CBS TSC2 PIGL NDP COG6 TPP1 ALX4 SLAIN1 RPS6KA3 ST3GAL3 WDR19 PNP SUMF2 CAMTA1 TMEM165 GNAS COX15 ABI2 RARS2 PEX7 GLDC ZBTB18 KIFBP ALDH4A1 STT3A SPG11 ARL13B MOGS GMPPB TAF2 NDUFA1 PYCR1 GATAD2B NPHP1 POLR3A SRCAP PCDH19 RAI1 CASK DHCR24 EHMT1 LAMC1 HUWE1 CUL4B SMOC1 CDK5RAP2 DNMT3A COG1 ERCC8 MANBA RAB39B OCRL AP3B1 FGFR3 GRIA3 AHDC1 CHD2 KCNH1 SMS ADNP DHCR7 CLN8 ZBTB11 GABRA1 DPAGT1 ATP6V0A2 COL4A1 L1CAM POGZ GRIK2 TUBB2B ASL EIF2AK3 PEX5 BBS9 SUOX BBS7 SIL1 MAN2B1 DCX EBP CREBBP HERC1 TUBGCP6 ORC1 PNKP NLRP3 NDUFS1 ARFGEF2 WDR81 ZMYND11 HECTD1 DNMT3B TBCE TUBA8 PEX12 CTTNBP2 COQ8A HESX1 SRD5A3 CYB5R3 ADK TSEN54 RBM10 MPLKIP HAX1 GLI3 HEXB NEXMIF ITPR1 NDUFS3 GNS PANK2 CUBN SUCLA2 NDUFS2 GNAO1 IDS PTCH1 HSD17B10 SNAP29 FMN2 FH OPHN1 ANK3 ERCC2 MTRR KIF11 EPB41L1 SLC7A7 FKRP ZIC2 LINS1 NRXN1 KIF5C KPTN AMT KIF7 DPM1 ACTG1 SMARCA4 SURF1 MRPS22 RNASEH2C TMEM67 UBR1 MYO5A EIF4G1 GPC3 ALG9 AFF3 SMC3 PUS1 SMARCB1 BLTP1 GMPPA NEU1 XPA MMADHC PSAP TRIM3 GK RAB27A ATR BBS2 MBTPS2 FLVCR1 DST RTEL1 CLIC2 SLC17A5 AUH SGSH IGBP1 LARP7 FBXO47 DCAF17 IKBKG CLN6 NDUFV1 GPT2 SKI NALCN KDM6A AP4M1 SHH BBS10 IFT172 PHGDH CPS1 KAT6B PDSS1 POMGNT1 ESCO2 UBE2A FRAS1 GSS PPT1 LRP2 GCSH HERC2 SMAD4 PC TCF4 PPOX ALG12 XYLT1 HEXA CERT1 NBN TRAPPC9 SCN1A FTO NSD1 SNX14 PRSS12 RAB18 PACS1 RPGRIP1L MAP3K7 TTC8 VLDLR LAMP2 PEX13 KCNJ11 LAMC3 PEX6 TSPAN7 UBA7 PDHA1 PAX6 DMPK ZBTB16 ELOVL4 KCNK9 MYCN UPF3B TBR1 CHD7 STIL AK1 ETHE1 PAX8 HSPD1 MTRFR DMBT1 GALE HPD PHIP CDON SCO2 CPAP RFT1 ZFYVE26 ATIC STT3B PCNT RBM28 EXOSC3 ARG1 SLC16A2 CNTNAP2 AP4S1 PORCN ACY1 MYH9 ATP6AP2 PDE4D KRABD4 INPP5E CCDC78 MYT1L SLC2A1 ACOX1 RNASET2 ADAR GAD1 PEX3 SLC1A1 PIGT VPS35 PEX2 FLNA KAT6A KRAS FMR1 MED17 HCCS SOX10 DHFR CTCF CEP152 VPS13B GCH1 DOCK8 CBL PGAP3 MOCS1 GRIN1 EP300 NDE1 PLA2G6 TWIST1 MAGEL2 SPTAN1 AIFM1 GRIN2A SIX3 NIPBL DPP6 PRPS1 PURA AHI1 FKTN MLYCD TMLHE PIGN COG8 CLN3 AIMP1 IL1RAPL1 PAK3 AGTR2 D2HGDH IDUA HDAC4 SETD5 NDUFA12 CDKL5 MVK ASXL3 ZNF41 WDR62 POC1A DARS2 ARX MOCS2 PIDD1 TMEM237 GDI1 PPP2R1A AKT3 GALT MAP2K1 ARHGEF6 BCOR SHANK2 TET1 NEDD4L SPRED1 POMT1 KIF1A EMX2 TFAP2A AGPAT2 ALX1 ZNF711 AUTS2 WWOX SDHA PGAP2 SOX5 MTHFR YY1 ZEB2 EXTL3 PSEN1 ADGRG1 COLEC11 MCCC2 NDUFS4 RAB3GAP1 GM2A ERLIN2 DHTKD1 NR2F1 ROGDI SOBP SMC1A DDHD2 CRADD PAFAH1B1 PEX16 PLCB1 ALG1 CHD8 SYNE1 DKC1 NFATC1 NFIA NAA10 ASXL1 SERAC1 NDUFS8 AHCY ALDH18A1 METTL23 MAN1B1 NSDHL ALG3 ST3GAL5 CCBE1 FOXP1 GRIN2B SLC6A17 YAP1 GTF2H5 ACSF3 AP4B1 MECP2 ALDH5A1 MAGEA11 ACVR1 TMEM231 SYNRG ACSL4 B4GALT1 ANKRD11 SHROOM4 CTNNB1 KMT2D CHAMP1 ABHD5 PEPD RIT1 XPNPEP3 ADSL NRAS ARL6 SLC6A3 KCNQ2 OCLN IQSEC2 PEX26 THOC6 SDK2 EFTUD2 TRIO CC2D2A GRIN3B IER3IP1 SYN1 PGK1 PDSS2 CTDP1 CEP135 MAT1A SCN2A TBC1D7 AGA BCKDHB NF1 SNIP1 PHF6 TUSC3 NAGLU ZDHHC9 BBS12 USP9X DLD PEX10 SLC9A6 DLG3 SOS1 PLP1 CLCNKB DBT DYM MGAT2 TECR COG7 USP44 BUB1B RAF1 ACTB BBS4 DDX3X TGFBR2 WDR45 LAMA1 SLC35C1 ATP2A2 NLGN3 SHANK3 APTX DNAJC19 ZNF674 COQ2 DMD SLC12A6 SMARCA2 ANTXR1 NHS ZNF292 SMARCE1 ETFB TTI2 RMND1 SPATA13 RUBCN SLC1A4 ADGRG2 SCN8A ARHGEF9 NLGN4X MPDU1 MAOA RAD21 GUSB DIP2B PHF8 SLC25A15 RNASEH2B FIGN LIG4 ERCC3 CC2D1A NTRK1 FOXG1 ALG13 CEP290 ARID1A TSC1 TGIF1 L2HGDH ABCD1 GATM ATP8A2 PAH HCFC1 CRPPA TBC1D24 DEAF1 SLC6A8 FGFR1 GNPAT ASPA SETBP1 HRAS FBN1 PCGF2 TIMM8A ANKH GAMT ABCC9 TRMT10A KANK1 RELN ABCD4 CEP41 A2ML1 MED12 SIN3A PIGO ASPM PAX1 RPL10 BBS1 HOXA1 DNM1 PMM2 ALG2 MBD5 STAG1 BSCL2 KCNJ10 COX10 GSE1 VRK1 KCTD7 TMCO1 FUCA1 COL4A2 ALG6 TBC1D23 SOX3 LRPPRC MMUT UBE3B PUF60 SOX2 PTDSS1 CTSA IGF1 UBE3A PIK3R2

Column: mmc3.xlsx-Cilia-Gene_symbol
Genes (298): IFT43 NUP35 RSPH1 TEKT4 CEP250 HTR6 STIL TTBK2 DVL1 ODAD1 MLF1 NIN SHH DNALI1 EXOC4 CEP290 MAK IFT74 CCP110 TUBGCP6 SPAG6 STOML3 PTCH1 ODF2 TNPO1 DNAAF11 KIF19 IFT22 CFAP418 EXOC6 DNAH1 TTLL6 SSTR3 IFT80 SPAG17 NEK8 FUZ BBS12 XPNPEP3 SSNA1 B9D1 SPA17 HYLS1 DNAI1 STX3 NGFR FBF1 NPHP4 TRAPPC9 NME7 RAB17 TUBGCP3 SPEF2 DYNLT1 TUBB2A SCLT1 LZTFL1 EVC2 POC1A TULP1 CNGA4 PKHD1 BBS4 TRIM32 SNAP25 ARF4 INVS TRAPPC3 WDR35 TUBGCP4 CCDC39 EXOC6B NEK4 ASAP1 EVC BBS7 TMEM231 OCRL INPP5E TMEM237 NME5 MYO15A DNAL1 MAPRE1 TTC29 ALMS1 RPGR DRD1 SASS6 VHL GSK3B DCDC2 B9D2 IFT52 SMO TUBA1C USH1C TRIP11 DNAAF5 CEP41 STK38L TMEM138 DNAI4 PLK1 RSPH3 DNAH2 CEP20 NUP62 TTLL3 CDH23 CEP104 DNAI2 CCDC28B USH2A TCTN1 RAB8A KIF3B RAB11FIP3 POMK PIBF1 CEP72 PARD3 RAB3IP CBY1 ARL3 KIF3A PACRG RAB11A EXOC5 BBS9 LCA5 NUP37 DNAAF4 RAB23 PCM1 TTK HAP1 NOTO NEK2 MAL STK36 TUBB2B TUBA4A TPPP2 NUP214 TMEM216 RFX3 TTC12 PARD6A IFT81 TUBE1 GPR161 TUBA1A PCARE FAM161A SDCCAG8 HSPA8 RSPH9 PDZD7 ROPN1L SPAG16 MKKS GLI2 SLC47A2 FLNA ATXN10 DYNC2H1 JADE1 INTU PAFAH1B1 CROCC DNAAF3 TUBGCP5 DNAH5 AHI1 PCDH15 PTPDC1 SNX10 CTNNB1 DYNC2I1 IFT46 CPAP GLI3 PDE6D NME8 DNAAF1 KIF27 RAN KIF24 WDR19 DISC1 CEP164 EFHC1 GLIS2 CNGA2 AK8 ARL6 RILPL1 NINL TBC1D30 DNAH10 RPGRIP1 IFT38 DRC1 TRAPPC10 HTT DNAH11 TCTN3 BBS10 BBS2 TUBB3 IFT56 BBS1 WHRN CEP97 IFT172 BBS5 CRB3 ADGRV1 NEK1 DRD2 TULP3 MNS1 RP1 EXOC3 PKD2 CEP135 IFT25 TUBGCP2 IFT54 CC2D2A IFT122 TEKT2 IFT57 RSPH4A ULK4 IQCB1 IFT140 GLI1 ORC1 KIF7 CCDC40 TMEM67 DNAAF19 SYNE2 IFT20 MYO7A HNF1B CEP89 USH1G TCTN2 TBC1D7 WDPCP KIF17 CNGB1 ZNF423 NUP93 TOPORS CLDN2 OFD1 IFT88 CFAP100 SUFU RANBP1 NPHP3 DRC4 RP2 RPGRIP1L HYDIN CEP83 NPHP1 DNAAF2 MCHR1 TEKT5 FOXJ1 IFT70A CFAP410 TTC8 DNAH6 ARL13B RTTN TTLL9 DPYSL2 C2CD3 KIF3C RILPL2 VDAC3 PKD1 SAXO6 IFT27 AK7 DRD5 ADCY3 DPCD MKS1 TTC21B SPATA7 PKD1L1
